Gene lists read by software from the paper's tables and supplementary files (Rummagene). Names were converted to human gene symbols, whatever the organism studied; row order is not kept.

Genes (25): CKB, SDHC, GZMA, VAPA, IGFBP5, DDX5, CCL5, CSDE1, B2M, FOS, NPW, LAPTM4B, SPARC, ACTB, ZMYND8, CPE, LUM, TMEM119, IFITM5, GNG11, RAB2A, BASP1, LGALS1, JUN, IBSP
Column: v1.xml-Table_1-Target_gene

Genes (28): IGFBP5, GZMA, FOS, CSDE1, TMEM119, LAPTM4B, DDX5, VAPA, CXCR4, JUN, IFITM5, SELENOS, BASP1, CCL5, NPW, LUM, SDHC, IBSP, ACTB, APOE, CPE, RAB2A, B2M, GNG11, CKB, ZMYND8, SPARC, LGALS1
Column: 12864_2026_13270_MOESM2_ESM.docx-0-Gene

Paper: PMC13584509
